Paper: PMC8141734
Gene lists read by software from the paper's tables and supplementary files (Rummagene). Names were converted to human gene symbols, whatever the organism studied; row order is not kept.

Column: Table2.xlsx-Sheet1-Table_S2_Orchitis-related_Target
Caption: Click here for additional data file
Genes (236): ACE ACR ADA ADA2 ADIRF AFP AIRE ALB ALPG ANKRD20A1 APOH APOM AR ATN1 BCL2 BLOC1S1 BLZF1 C1orf141 C3 C4A CASP1 CAT CCDC180 CCL2 CCL3 CCR1 CCR3 CCR5 CCR6 CD14 CD1E CD28 CD4 CD40 CD40LG CD68 CD79A CD80 CD86 CD8A CFHR2 CLDN11 CLU CNTD1 CP CRH CRISP1 CRP CSF2 CSNK2B CST9L CTLA4 CTSG CXCL8 CXCR2 CYBB CYP19A1 DDX39B DEFB121 DYNLT1 ELANE ENO1 EPGN EPPIN ERAP1 ERAP2 ESS2 F2 F2RL1 F5 FAS FASLG FCAR FCGR3A FCGR3B FOXP3 FUZ GATB GATD3 GIMAP2 GIMAP4 GJB6 GPT2 H2AC18 HAMP HLA-A HLA-B HLA-C HLA-DRB1 HOXA1 HPGDS HSP90AA1 HSPD1 HSPG2 HTR2A ICAM1 ICOSLG IFNA1 IFNA2 IFNB1 IFNG IFT43 IL10 IL12A IL12RB1 IL12RB2 IL13 IL17A IL17F IL18 IL1A IL1B IL1R1 IL1RN IL2 IL23R IL2RA IL33 IL37 IL4 IL5 IL6 IL6R IRF8 JAK2 JRKL KIR2DL1 KIR3DL1 KITLG KLK3 KLRC4 KLRK1 LAT LAT2 LCOR LGALS1 LGALS3BP LRP2 LTA LTC4S LY6G5B LYPD8 MAS1L MBL2 MEFV MEST MICA MICB MPG MPO MRAP MSH5 MT-CO1 MT-CYB MTHFR MVK NARS1 NARS2 NAT2 NELFCD NLRP1 NLRP12 NLRP3 NOD2 PADI4 PAM16 PDCD11 PHF7 PIGN PON1 PRL PRTN3 PSMD2 PSTPIP1 PTPN22 PYCARD RBM33 RBP3 RNASE10 RNASE3 RORC RPL7A S100A12 SAA1 SAA2 SAA4 SAG SAPCD1 SCIMP SELE SELL SERPINA3 SERPINC1 SHF SKIC2 SLC11A1 SLC26A5 SPINK5 SRCIN1 SRSF6 SSPN STAT3 STAT4 STH SUMO4 SYNJ2BP TGFB1 THBD TLR1 TLR10 TLR2 TLR3 TLR4 TLR5 TLR6 TLR7 TLR8 TLR9 TNF TNFAIP3 TNFRSF10A TNFRSF1A TNFRSF1B TNFSF13B TNP1 TNP2 TRIM39 TRPC4AP TXK UBAC2 VARS1 VCAM1 VEGFA VWA7 WHR1 ZAN

Column: Table1.xlsx-Sheet1-Table_S1_The_Potential_Targets_of_ZBDHD
Caption: Click here for additional data file
Genes (763): AADAT AARS1 AARS2 AASS ABAT ABCA1 ABCB1 ABCB11 ABCB5 ABCC1 ABCC2 ABCC4 ABCC6 ABCC8 ABCC9 ABCG1 ABCG2 ABL1 ABL2 ABO ACACB ACADSB ACCS ACHE ACO2 ACOX1 ACP1 ACSL1 ACSL3 ACSL4 ACSS1 ACSS2 ACTA1 ACVR1 ACVR1B ACVRL1 ACY1 ACY3 ADA ADCY1 ADCY2 ADCY5 ADH1B ADH1C ADH5 ADK ADORA1 ADORA2A ADORA2B ADORA3 ADRA2A ADRA2B ADRA2C ADSS1 ADSS2 AFG3L2 AGXT AGXT2 AHCY AHR AHSP AK1 AK2 AK8 AKR1B1 AKR1C1 AKR1C2 AKR1C3 AKR1D1 AKT1 ALAD ALAS1 ALAS2 ALDH18A1 ALDH1A1 ALDH1A2 ALDH1A3 ALDH2 ALDH5A1 ALK ALOX5 AMD1 AMHR2 AMY1A AMY2A AMY2B ANG ANXA1 APAF1 APOD APRT AR ARAF ARF1 ARF6 ARG1 ARG2 ART1 ASL ASNS ASPA ASPH ASRGL1 ASS1 ATOX1 ATP1A1 ATP1A2 ATP1A3 ATP5F1A ATP5F1B ATP5F1C ATP6V1C1 AURKB AZIN2 B2M B3GAT1 BAAT BAG1 BCAT1 BCAT2 BCHE BCL2 BGLAP BHMT BHMT2 BIRC5 BST1 BTK C8G CA1 CA12 CA14 CA2 CA3 CA4 CA5A CA5B CA6 CA7 CA9 CAD CALM1 CALY CAMP CANT1 CARS1 CARS2 CASP3 CBR1 CBS CCT3 CDK15 CDO1 CES1 CFTR CHRM2 CHRNA2 CHRNA7 CKM CLEC4E CLPP CNR1 CNR2 COMTD1 COX4I1 COX5A COX5B COX6A2 COX6B1 COX6C COX7A1 COX7B COX7C COX8A CP CPA1 CPB1 CPQ CREB1 CRH CS CSAD CSNK1G2 CSNK2A1 CSNK2B CTDSP1 CTH CTPS1 CTRB1 CTSB CTSD CXCL10 CYB5A CYP17A1 CYP1B1 CYP27B1 CYP2B6 CYP2C8 CYTH2 CYTH3 DAO DAPK1 DAPP1 DARS1 DARS2 DBH DCK DCN DDX6 DHFR2 DHRS3 DHRS4 DNMT1 DNPEP DPH5 DPP4 DRD1 DRD2 DRD3 DRD4 DRD5 DTYMK EARS2 ECI2 EEA1 EEF2 EGF EGLN1 ELOVL4 ENPEP ENPP1 EPHA2 EPHB2 EPN1 EPOR EPRS1 ESR1 ESR2 ESRRA ESRRB ESRRG F10 F2 FABP6 FADS1 FADS2 FARS2 FARSA FARSB FBP1 FECH FEN1 FFAR1 FHIT FKBP1A FOLH1 FPGS FTCD FTH1 FTL FURIN FXN G6PD GABBR1 GABBR2 GABRA1 GABRA2 GABRA3 GABRA4 GABRA5 GABRA6 GABRB1 GABRB2 GABRB3 GABRD GABRE GABRG1 GABRG2 GABRG3 GABRP GABRQ GABRR1 GAD1 GAD2 GALK1 GAMT GAPDH GAPDHS GATB GATM GCAT GCK GCLC GCLM GCSH GET3 GGCX GLDC GLRA1 GLRA2 GLRA3 GLRB GLS GLS2 GLT6D1 GLTP GLUD1 GLUD2 GLUL GLYAT GLYATL1 GLYATL2 GM2A GMPS GNAS GNMT GNPDA1 GOT1 GOT2 GPBAR1 GPER1 GPR18 GPT GPT2 GRIA1 GRIA2 GRIA3 GRIA4 GRID1 GRID2 GRIK1 GRIK2 GRIK3 GRIK4 GRIK5 GRIN1 GRIN2A GRIN2B GRIN2C GRIN2D GRIN3A GRIN3B GRK2 GRK3 GRM1 GRM4 GRM7 GRM8 GSK3B GSS GSTP1 GUCA1A HAL HAO1 HARS1 HASPIN HBA1 HBB HCAR2 HCAR3 HCN2 HDAC2 HDAC8 HDAC9 HDC HGS HIF1AN HINT1 HK1 HLA-B HMGCL HMGCR HNF1A HNF4A HNF4G HNMT HOXA10 HPGDS HS3ST3A1 HSD11B1 HSD11B2 HSD17B1 HSD17B11 HSD3B1 HSP90B1 HSPA8 HTR1A HTR1B HTR1D HTR2A HTR2B HTR2C HTR3A HTR3B HTR7 IARS1 IARS2 IDH1 IDH2 IFNB1 IGF1R IL1B IL4I1 IL6 IMPA1 IMPDH1 IMPDH2 INPP5B INS ISYNA1 ITGAL ITGB2 ITPA ITPKA ITPR1 IYD KARS1 KCNMA1 KIF1A KIF2C KRTAP5-2 KRTAP5-3 KYAT1 KYAT3 KYNU L3HYPDH LALBA LARS1 LARS2 LCK LCMT1 LCMT2 LCN2 LCT LCTL LDHA LGALS1 LGALS2 LGALS3 LGALS7 LGSN LPA LPL LRAT LSM6 LSS LTA4H LTB4R LTB4R2 LTF LY96 LYZ MAN1B1 MAN2A1 MAPK10 MAPK12 MAPK3 MB MBL2 MDH2 ME2 MED1 METAP2 MGMT MIF MT-CO1 MT-CO2 MT-CO3 MT-ND1 MTAP MTR MTRR MTTP NADSYN1 NAE1 NAGA NAGS NCAN NCOA1 NCOA2 NEIL1 NEIL2 NFKB1 NFKB2 NFKBIA NFS1 NME1 NNMT NOS1 NOS2 NOS3 NPPB NPY NR0B1 NR1H4 NR1I2 NR1I3 NR3C1 NR3C2 NT5C2 NUDT9 OAT OAZ1 OAZ2 OAZ3 ODC1 OGDH OPLAH OPRK1 ORM1 OTC P3H1 P3H2 P3H3 P4HA1 P4HA2 PAEP PAH PAICS PAPSS1 PARP1 PARS2 PBRM1 PCCB PCMT1 PCYT1A PCYT1B PDE4B PDE4D PDE5A PDPK1 PECR PFAS PFKFB4 PGR PHOSPHO1 PHYKPL PIK3CA PIM1 PIN1 PIPOX PKIA PLA2G1B PLA2G2A PLA2G2D PLA2G2E PLAT PLCD1 PLD1 PLD2 PLEKHA1 PLEKHA4 PLG PLPBP PMP2 PNMT PNP POLA1 POLB POLE POLE2 POLE3 POLE4 PPARA PPARD PPARG PPAT PPIA PPIB PPIC PPIF PPIG PPIH PPP1CC PPP3CA PPP3R1 PPP5C PPT1 PRKAA1 PRKAB1 PRKAB2 PRKACA PRKAR1A PRKAR2B PRKCA PRKCB PRLR PRMT1 PRMT3 PRODH PRSS1 PSAT1 PTGR1 PTGS1 PTGS2 PTH PTK2B PTPN1 PVR PYCR1 PYCR2 PYCR3 PYGL PYGM QPRT RABGGTA RABGGTB RAD51 RARG RBP1 RBP3 RCVRN RDH11 RDH12 RDH13 RDH14 RDH5 RDH8 RDX REN RETSAT RHO RLBP1 RNASE1 RNASE3 RORA RPL10L RPL11 RPL13A RPL15 RPL19 RPL23 RPL23A RPL26L1 RPL3 RPL37 RPL8 RRM1 RRM2 RRM2B RSL24D1 RTCB RXRA RXRB RXRG S100B S100G S100P SCN10A SCN11A SCN1A SCN1B SCN2A SCN2B SCN3A SCN3B SCN4A SCN4B SCN5A SCN7A SCN8A SCN9A SDS SEC14L2 SERPINA1 SERPINB3 SERPINC1 SETD7 SFTPD SHBG SHMT1 SHMT2 SIGLEC1 SIGMAR1 SIRT3 SIRT5 SLC18A2 SLC19A3 SLC1A1 SLC1A2 SLC1A3 SLC1A4 SLC1A6 SLC1A7 SLC25A12 SLC25A13 SLC25A15 SLC25A18 SLC25A2 SLC25A22 SLC25A4 SLC32A1 SLC36A1 SLC38A3 SLC6A14 SLC6A2 SLC6A3 SLC6A4 SLC6A5 SLC6A7 SLC6A9 SLC7A1 SLC7A11 SLC7A2 SLC7A3 SLC7A4 SLC7A8 SLC8A1 SLCO1B3 SMARCA5 SMO SOAT1 SOAT2 SOD1 SOD2 SPTBN1 SPTLC1 SPTLC2 SQLE SRC SRD5A1 SREBF1 SRPK2 SRR SULT2A1 SULT2B1 SYK TARS1 TARS2 TAS1R2 TAT TF TFRC TGFBR2 TH THNSL1 TKT TLR4 TLR7 TNF TNFSF13B TNK2 TOP2A TOP2B TRAPPC3 TRDMT1 TREM1 TRPM7 TRPV1 TRPV3 TUBB TYR UBC UCK2 UGT3A1 VARS1 VCP VDR VEGFA VLDLR YARS1 YARS2 YWHAE
